Paper: PMC9877466
Gene lists read by software from the paper's tables and supplementary files (Rummagene). Names were converted to human gene symbols, whatever the organism studied; row order is not kept.

Column: Table_5.XLSX-Sheet1-gene
Caption: B and analyzed the distribution of the 19 genes mentioned in this data set (**Supplementary Table 5**)  Click here for additional data file
Genes (2375): GSTP1 LKAAEAR1 MRPL14 CHMP2A RPS13 SLC7A5 MSR1 ITGAX CBR4 NIBAN1 NFAT5 CDKN1B TMEM258 HDAC1 ALOX5 CHD2 CXCL3 ST6GAL1 AXL SPTLC2 FBN1 LSP1 MECOM TCF7L2 BASP1 SUB1 MAP3K8 UNC13B PDE4A TXNRD1 CNKSR3 CHCHD10 TBCD RPS24 EEPD1 THBS1 CLINT1 ADH5 ACSL1 HDAC7 ARL4A SLC22A31 PLIN2 MYC RALGDS CHN2 SLC35D4 SDCCAG8 USP15 RPL17-C18orf32 AKR1C1 CH25H NBDY CGNL1 CLEC2A HLA-B CPEB4 ALCAM ERP44 CYC1 NFKBIZ DAP KLF9 SVIL OOEP PLAUR CD151 DUSP2 CILP CECR2 RASA1 DAPK2 CORO7-PAM16 CCDC81 ANKFN1 IFI6 ACOT7 PTMA JAKMIP1 MAN2A1 NTN1 WWTR1 TAPBP NT5C3A IL1R1 CIRSR RHOQ HLA-DRA LMNA NDUFB1 S100A4 MUC4 ELL2 UBE2H GALM APOLD1 TMC5 RPL5 MBD5 CCSER1 ESYT2 PLLP UTY RNASE4 HDAC4 MRPL54 USP8 NOP58 MGST3 MFAP5 ABCA10 GADD45B SEM1 MALT1 LYZ ITM2A MLLT6 SYNE1 BFAR MT1F RGS2 WHAMM SNX25 MS4A15 AOX1 UBTD2 COX8A LSM4 KDM6A MYDGF SF3B6 TAF4B RAB20 KLRC1 LCP1 GAPT MPP7 SSR3 NTN4 CKS2 MYOF RAB7A KLF2 FN1 TTC39C NDUFS5 ACAT1 CRIP1 ZNF385C RHOC COMMD1 SAMHD1 CYB5A PSME4 EIF4G2 SPDYE6 NOP53 USP32 HSPG2 KLHL22 UGCG TBL1X SOD1 TYROBP SUPT3H ZMYND10 DNAJA1 DYNLL1 RPL28 ABLIM1 BRD2 PEBP4 KLF4 CYB5B AGTRAP SH3RF3 SOCS3 RPS8 CEBPB RPL32 ENOX1 AKT3 SLC25A6 AGR3 MTHFD1L IRF2BP2 CREB3L1 SKIC3 JUN PRR5L IKZF2 AP1B1 TMEM50A ATF6 RPL7 IFITM2 TRIM5 RYR2 NDUFAB1 TUFM BSDC1 DBN1 NHSL1 PSMB6 CHD1 TMA7 IFITM10 HM13 PPP1R21 PIEZO2 PSMC5 ATP5F1A HNRNPUL1 RNF125 ZNF292 MYADM SNTN RGPD1 PPP3CA RAB13 SLC25A5 RPL36A-HNRNPH2 SAMSN1 SMAP2 RHOH RFX3 HMOX1 SSR2 COL4A2 CEMIP2 SIPA1L3 SERINC1 SNX8 UTP4 SORBS2 ESRP1 WARS1 SELENBP1 EFNA1 IQGAP2 SMURF1 C1QB PRDM6 TPI1 CD7 PPDPF FRA10AC1 LDLRAD4 SMIM30 AGAP3 AHR PRKAR2B JMY FNDC3A REPS1 ARLN SGMS2 SIGLEC5 VMP1 BTG2 PACSIN2 NPIPB5 LOC400499 YARS1 EMP3 KIF13B OSBPL3 H2AC19 PLD1 PLA2G2A ACSS3 MRPL53 RERE PDE4D QKI RCOR3 AGPAT2 CUL3 CCDC30 MYL12B FCGRT CCDC66 CPB2 HEBP1 ERLEC1 SCD OSTC RALGAPA1 TNFSF10 CFAP43 MYOM2 TSPAN5 TP53BP2 EEF2 PAG1 POLD4 CORO1B TECR PPP2R5A STARD13 RBP1 CYFIP2 EIF3F C1R LGMN ANKRD36 SAP18 ABCA1 SLC25A25 S100A9 PDLIM1 LYL1 PRODH APOL3 RPL18 PLEK CYP2B6 MED14 PDE4B YIF1A TRAPPC10 ZNHIT1 SFXN1 AKR1A1 SHC3 MAOA HES4 MEAF6 KLF13 GULP1 IDS RAC2 RGS1 PCNX1 COX6C PGM5 DCAF5 DOCK5 PPP1CC CD59 EBF1 HEG1 CNOT7 AKR1C2 RASSF9 ENO1 SRPX IGFBP6 RPL23A USP33 ANKS1A TPT1 SSNA1 TFPI HERC4 SARNP TACC2 PDCD5 PGS1 VDR WWP1 SCAPER PCLO TOX NAV1 HSP90AA1 IGLL5 MRTFA LRRC8C SLC44A2 ERG28 YBX1 CSMD1 SIK2 NUP98 EMILIN1 RSRP1 MT1M DNAJB9 BBX EOMES ERAP1 PERP CCL2 PTPRM DDIT3 ARF6 MIEN1 TMEM45A RPL12 SMURF2 MECP2 RPS12 TSPO BAG3 RPL36A ID3 IGF1 FOSL2 NGLY1 PSTPIP1 DDRGK1 ATP5MC2 NARS2 ARID5A GPC5 IRAK3 PIP4K2A TMT1A RUNX2 HSD17B6 NOL4L STMND1 BACH2 DLGAP1 FLRT2 HIP1 SKIL CATSPERB FNIP2 EGFL7 MT-ND2 GPX1 DENND4A CLDN4 S100A14 RPL13A SNX9 RPL27A SLC30A7 EZH2 TRA2B ARHGEF7 GUCY1A1 NCAM1 FLRT3 RNASEK AXIN1 USP9Y NLGN1 CNBP GAPDH RALGPS2 SFTPB SERPINB1 QRSL1 TNIK SHMT1 EIF3I SEPTIN9 PLCG2 ANAPC11 BST2 RSU1 SLC22A3 DLC1 LOX RPS21 PELI2 EGR1 OPRM1 SNAPC3 GMFG LMO3 ARL6IP5 PTGES3 JUNB GPNMB NSD1 RPS27 RPS11 PYCARD CACYBP PCBD1 TCEAL8 RBM39 SRSF3 ATP5MG COPS9 SLA2 MAPK8 SH3BGRL3 ATP6V0A1 PRKX MAF IFT25 CMTM8 LGALS1 PGCKA1 CAPG TRIP12 NOP10 RPS4Y1 HMBOX1 MAP3K19 IQGAP1 SRP14 TGFBR3 CASP8 DDX3X NPAS2 CDC42EP4 CMTM6 GNA12 GLCCI1 DDX6 PSTPIP2 ELOB IRF2BPL BLVRB NELL2 MYO1E OXSR1 DENND5B PFKFB3 NXPE3 OAF TSC22D3 SMAD1 ADK ATP5F1C ERCC1 APBB1IP ELF3 FOXP1 DCAF6 APOBEC3A SNX29 CLIC3 CUTA SULT1A1 DUSP5 MS4A6E CCL3 KCNIP1 JOSD2 ITGA4 TIMM8B RPH3AL PDSS2 TANC2 MICOS13 ZFAND5 CLEC2B TANK TSHZ2 PTGIR PTPRK AK6 AFF3 MMP19 BTG3 CLVS1 CEBPD NFKB1 DNMBP MS4A1 CSNK1A1 STON2 RPL10 EMP1 PDE7A NAP1L1 ANKRD28 GPM6A SPSB1 MGAT1 SLCO3A1 GON7 CFD DOCK6 PLPP3 DOCK4 VSIG10 RNPS1 GPR132 GZMA MED13L RPLP0 VAV3 FRZB DLG2 STAT3 TNFRSF10B COL4A1 CFAP298-TCP10L VIT ATP6V1F TNFRSF10D WSB1 OLR1 NEDD8-MDP1 FASN ATL1 CD300A SERPING1 OSMR TRAF3 CD4 ENTPD1 EPDR1 CYB561 H2AZ1 S100A10 SMDT1 TIMP1 SYNCRIP HSPA1B H2AC6 MORN2 PALM2AKAP2 NFKBID RASAL2 C11orf58 CCDC74A DMXL2 RPSA GNB1 MOGAT1 PTRHD1 ANXA5 CTLA4 SSH1 TBC1D9 COX5B HOMER1 LXN S100A6 CYP27A1 SNX10 COX17 NUP214 HES1 CMIP TBC1D22A DUOX1 STK24 BANF1 ATP8A1 CIMAP3 CARMIL1 PABPC4 FUT8 METTL26 SRGAP2 MSN ADGRE5 DPCD SQOR KMO TALDO1 IL1B GANAB TGFB1 SEC24B PTX3 GLRX3 GRB10 BLTP1 FER TG ENY2 SCAND1 SEC22B SLC11A1 NIBAN3 IL7R GLUL ABCC6 CRISPLD2 STX7 FCN1 JAZF1 RPS29 SCIN PARM1 ELOVL5 DPP4 MMRN1 RPLP1 TES C1QA PAK1 KLRG1 POLDIP3 CSTB GABPB1 LDLR ALOX5AP PDE4DIP DBT RBMS2 DCK TRMT112 TENT5C PSMA4 C14orf119 CAVIN3 NOTCH2 CFAP20 S100A8 EEF1G RUNX1 MTRR PRDM1 LY6E C1S ZNF644 RPS15A SPECC1L RNF38 ENOSF1 BTBD7 PHLDA1 RAB26 SPMIP6 ROR1 PLTP CST3 PPP1R7 USO1 HSPA1A SLC2A3 ACADM SRPK2 ITM2B EPB41 PSMG4 SFMBT2 RABAC1 PGC PROS1 RPL8 TP53INP1 NBPF14 TIPARP RIPOR2 APH1A IRAG2 AGR2 PDGFC PARVB TOB1 DHRS7B SUCLG2 TNFRSF13C CIAO2B HAS2 ADAM9 COL19A1 IFT22 GSPT1 RPL35A ASH1L GYPC MICOS10 CHORDC1 SMOX ST6GALNAC3 XCL2 STAT6 KCNQ5 TXN ACAP1 PPP1R14B ABCA8 HNRNPA1L3 MT-ND4L RBFOX2 MZT2A PTK2B VPS29 PLAAT3 RAP1B NCOR2 MT-ND3 RNF19A COPE ZSWIM6 BCAS4 COX5A MRPL57 ZNF518A SFN CCDC50 CFLAR SLC35F1 EPHB2 LDHB POLR2I GAK NACA ERGIC1 ASPH CALU PPP2R5C PHKB DNM2 MRPS33 HINT1 SREK1IP1 GAB2 AGO2 RPS25 KGD4 ARL15 PER2 MORN5 CSGALNACT2 TCP1 FBP1 IRX3 CRACR2A RPS18 SVEP1 ARL17A TRAT1 SET OSBPL1A SCP2 NMRAL1 CYSLTR1 AREG SELENOW TFRC CPED1 LGALS3BP BAZ1A ZNF407 GUK1 HIVEP1 POMP CRY1 AZIN1 BEX2 COX6A1 TIGIT PROX1 TWIST2 MIS18BP1 FLVCR2 SEMA6B NPL NLRP3 H1-10 KMT2E ADAM32 NFKBIB INTS6 AGTPBP1 SDC2 APOE RNF181 PFDN5 SYNRG GGACT WDR59 CD40 MAML2 RNASE1 GRAP NEBL CHURC1 HLA-DRB5 SDK1 SLC39A10 RPL18A SMIM26 CDR2 MDH2 B2M GADD45GIP1 RPS10-NUDT3 COX7C UST MDM2 PRKCB ADAMTS17 EIF4A2 CEP170 LRP2 CMPK1 DENND3 ARIH1 CNIH4 MACROH2A1 PTPA OSM SFTA2 GNG5 C5AR2 FABP6 SORL1 ACTB MYO6 ZNF148 KAT6B ZMYND8 FCHSD2 IPO7 MMP14 ATP5MC1 DDX5 FILIP1L ETFB PSMA7 TPD52L1 SLC5A6 AHNAK DUSP16 PCSK5 FDPS PPP2R1A TRAK1 TMEM52B MTCH2 AP2A2 LONRF1 CRLS1 SIGLEC10 SLC1A3 NDFIP1 BRAF SLC16A6 GNG2 CFAP300 CD69 ULK4 ID2 PDIA3 GRAMD1B COXFA4L3 SOX18 SDF2L1 PSMB1 GPAA1 MRPS34 MVP PARD6B GPD1L ATP5F1B ADI1 MYCT1 IRAK1 PLCH1 LGALS3 NDUFB6 CDC42EP2 PKM CCT8 LIMK2 JCHAIN SLIRP PRRC2C MPST GLS RPS17 CCL3L3 NDUFV3 PKP2 UBE2B ARHGAP31 TSC22D2 RPL3 GLIS3 CALR RPL41 RFX2 STEAP1B RANBP2 USP12 LRBA JAML AURKAIP1 CTSW DAGLB SYF2 FNBP1 RPA1 RAB8B PNPLA8 ATP11A BCAT2 AKAP8 ADGRE2 PRKAR2A BCL2L1 UQCRB H2AJ NRP2 ANXA3 PPP2R2B LPIN1 CYP4B1 IER2 PTPN2 RILPL2 CLIC4 NDUFS8 MFGE8 RBM25 MCTP2 ABHD3 SIVA1 NDUFC1 GRK6 ITGB8 ATP1A1 TIMM13 GNB2 FADS1 RPL11 SERINC5 GCNA RPL30 HIF1A RAPGEF5 ATP6V0B DPYSL3 HCST UAP1 ANXA2 EIF3K GALNT2 CLDN18 FRY OPHN1 TMED5 NCK1 SEMA4A BMPR2 SPOCK1 DUSP1 TBC1D10C SGK1 POM121 MSMO1 VAV1 WWC3 OGT FMO5 SGPP2 USP36 LRP1 ROS1 EIF5A COX14 ARHGAP15 SLC39A8 LRMDA APRT GSTO1 HSPA8 CHPT1 PDLIM5 NAPSA ETV6 TANC1 TRIR ARHGAP26 ABRACL CMC1 RPL31 JPT1 ACTR3 PDZD8 EXT1 GFOD1 SMG1 PSME2 TNS3 PARP16 EPRS1 NCEH1 LAMA3 ARHGAP10 IL6 VEPH1 MT-ATP6 RUNX3 LAMTOR2 TOMM7 RNH1 C2 KRT86 LRRFIP1 POLR2G SMCHD1 MT-ATP8 RAD21 AKAP13 IMMP1L HSPH1 RARRES1 PLA2G10 MCU HLA-DPA1 POLR2J3 SMIM14 HIBADH ABL2 FTL DNPH1 CTNNBIP1 ASAP3 EBPL MFHAS1 ABI3BP ADAM8 VPREB3 CNOT1 UBXN1 AUTS2 CD248 ACP1 PLAC8 IRF1 FOXO1 CD47 PI3 SOD3 WWOX SYTL3 MTSS1 RPS6KA3 TMBIM1 HSPB1 UFC1 CHCHD2 JARID2 PHGDH CD9 HSP90AB1 PUM1 SRGN GPD2 EPB42 NUFIP2 AP2S1 STIP1 NPC1 NUDT16 LCK RPS19 RPL37 CD52 CSRNP1 PCSK1N MSH3 NAA38 C19orf53 PLAT CDK11B DPYD GSTK1 ST3GAL1 SEMA3D GPX3 BTF3 SLC33A1 LITAF MITF ITGAV FILIP1 HLA-DRB1 UBC NQO2 SLCO4C1 KLHDC4 TBXAS1 RPL29 TPM4 RIN3 IGF1R UHRF2 TMEM59 FGR ID1 OSBPL10 NEDD4L KDELR1 FOXO3 DOCK8 TXNIP TMEM150B ZBTB2 ATP5PD MDFIC TBC1D5 PTPRJ DPM2 IL3RA ATP5IF1 PRRX2 NEDD9 MARCO CYBRD1 NRXN1 RPS27A IL33 USP54 BSG TRAPPC2L CASC3 PTPRC FGGY COX16 RGCC CORO1A PTPN1 CD63 PTPN13 FOXN3 CLEC2D PRKAA1 CD55 KAZN NDUFB4 PIAS1 MFAP4 RPL9 HIPK3 AOAH PDE3B CLU SAMD12 CTSH GYPA B4GALT5 PARK7 VPS8 H2AC18 ADAM19 SPINK5 RHOB JADE3 ZNF609 ISG20 ZBTB20 WWP2 USP3 CARHSP1 TCL1A F8 TCF7L1 UBL5 CTSL ABR KANSL1 KDM6B CCL20 LATS2 URGCP-MRPS24 PIK3AP1 MT1X MAPKAPK2 AARS1 SNTB1 MYL12A GEM SRP9 HINT2 HLA-DQA2 ARFGAP3 ISG15 KRT18 TPPP3 ABCB1 DNAJB1 TBC1D2B LAMTOR4 MRPL51 ALDOA LCP2 IFI27 NDUFB7 BID EDF1 BCAT1 SNX3 EPHX1 TTC39B MRPL52 BUB3 TOP1 BACH1 CTSB DIP2A TUBB C18orf32 TMED2 PCOLCE COXFA4 YES1 SCGB1A1 NOVA1 CEACAM6 SWAP70 MCEMP1 RASSF1 ATP5MK CD79A PIERCE1 EFCAB14 PITPNB MCCC1 KLHL5 SERPINA1 UQCR10 RPS16 CREB5 PEAK1 CDC42 HSPD1 SIAH1 RPL14 FNDC3B HSD17B4 CHSY1 NME1-NME2 SPINT2 RPL35 MGST1 GBP2 YPEL1 CDC42EP3 GLDN CFAP206 PICALM RPS2 AKNA SMC5 NDUFA6 CDC123 P4HB CDK5RAP2 PLEKHA2 STRBP ZC3HAV1 ARHGEF2 FAM107A WEE1 TRA2A RPS19BP1 SPCS1 GNLY RPL10A SKAP1 ZC3H11A GRN COX7A1 SSR4 NDUFS6 PSENEN NCOA2 CHD6 PPP1R15A ATXN7 SAT1 TFF3 SLFN12L EDN1 CXCL8 CCDC14 CPM AKR1C3 PCOLCE2 COX7B ASAP1 ROCK1 S100A11 DOCK10 PIK3CD PTPRG IL12RB2 SPTBN1 ABTB2 FRMD4B TFCP2L1 PRKCSH ETFA PLEKHG2 ARID4A RPS23 EGLN3 HLA-DMB EIF4E2 PIKFYVE GRM5 IMPDH2 FAM13A MEIS1 SDC1 PLA2G1B TCHP TMEM125 RASA2 P2RY8 GALNT10 NEGR1 NDUFAF6 RPL36 RWDD1 ATOX1 CCSER2 IL21R GPBP1 PLEKHA6 CDK2AP2 CCDC6 FKBP8 PTPN6 PDZRN4 BCL2L11 POLR2L SPACA9 ABL1 MT2A APOC1 CLEC7A CXCL2 IRF8 RAB17 SLFN5 LYAR KHDRBS2 SEPTIN6 SORT1 MAP3K2 GPCPD1 BEX3 DUSP10 RGPD3 YBX3 CLEC9A CRIPT TRNAU1AP ZBTB16 RAB11FIP1 STOX2 FAM227B SELENOF PRELP FGD5 AHI1 SRSF5 NECAB1 AFF4 TNFAIP8 DPY30 LIMCH1 ERG ECHDC1 TAGAP RPS27L CAMKMT PBX1 MTLN FKBP2 TMBIM6 PTGER2 CACNA2D2 HLA-E YPEL2 CDK6 RPL13 CTNNB1 SPCS2 DTNB SNRPN PRDX5 HLA-C SSPN PROCR SIRPA H3-3B ACSS2 BRK1 NFKBIA TTC1 FLOT1 SERPINE3 JTB ZFY TLE4 CHURC1-FNTB NAPA H1-0 PLXNA4 SNED1 WAC RPS14 GKN2 FOS MEDAG PREX2 EMP2 COX7A2 PLCB1 PRMT1 SECISBP2L NDUFB11 FCER1G ARMC9 PSMD4 PSMB5 DCXR SH3RF1 PRDX4 KANK1 NPIPB3 C16orf54 ELF1 PMAIP1 NR4A1 HERC2 C1QC HSBP1L1 LUM SETBP1 SHROOM3 PRKCH CANX PSMB3 TMEM163 KLRB1 CTSZ ALKBH7 ZEB1 NFE2L2 SMAD3 FABP4 ELF2 HP FOSB SLC25A3 DDX21 RMC1 MYL6 PFN1 ARSI ZHX2 MT-CO2 CD300E DGKI IL1RAP MTHFD2 BCL2 RPL19 IFRD1 INSR SLC7A8 OLFML3 PHF21A BLNK FRMD4A SUSD6 CIMAP1B MT-ND1 TGFBR2 SKI ARF1 DAD1 PYHIN1 ARID4B TXNL4A RPL15 TMTC2 CCN5 DHCR24 SFTPA1 BCAM VPS37B VAMP5 STAG3 MCUB SCNN1A RPL36AL FOXP2 TMEM160 NOL10 TMCO1 ENG ADCY9 GHR RPS9 NFATC3 MIDEAS ACKR3 ADGRE3 NDUFB2 CHD9 TLE1 HELB CRIM1 PCED1B IGFBP5 FCER2 RPL21 TUBD1 RPAP3 CD3E MRPL23 ARRB1 LST1 FXYD5 SERPINB9 CLASP1 TLL1 NOX4 BAZ2B BCL2L14 CD46 ELMO1 RASA3 RPS6 PDIA4 IKZF3 PTGIS SEC23B AFF1 ERBB3 RASSF7 LARP4B APEX1 MNDA CKB TCEA1 XPO6 CD37 CFAP144 HMGN1 SPAG9 RB1CC1 NUSAP1 WDR11 NDUFS4 CTTNBP2 VASP S1PR4 ALDH1A2 SLC34A2 RNASEH2B PET100 DYNLRB2 NDUFA1 UQCRH HOPX PLEKHA7 DNAJC15 ESD CAPSL NUPR1 TET2 CARD16 TGIF2 GPATCH8 NSF HLA-DQA1 SELL ZNF331 SRGAP1 GPR18 CITED2 STEAP1 CD44 ZNF652 CAMK1D LRRC37A2 DRAP1 ZFAND3 ATP5ME TMSB10 ECH1 MPRIP RNASEH2C ANKHD1-EIF4EBP3 TPSB2 APOO STRADA SCGB2A1 RPS3A POLR2H UBAP1 TM7SF2 RIC1 NPIPB4 RPL38 TSPAN1 TMED9 MICAL2 PHTF1 ATM RPS3 MACROD2 KRT10 MT-CYB ID4 LYVE1 PARN GGT5 GBE1 ARHGEF3 RPS28 HIVEP2 HGSNAT PNRC1 ETS1 C14orf132 ERP29 SCFD1 HADHA SEC14L1 TMED10 TFDP2 TPST1 ACOXL HUWE1 CDC42SE2 ATXN1 ST3GAL5 MID1IP1 DENND5A MORF4L2 NBPF26 SERPINE2 NR1D2 PLEKHF2 IL32 FBXL20 PAPOLA ATP5F1D PPARD ZMYM2 MTUS1 CCDC200 CSGALNACT1 CYSLTR2 LDB2 TLR10 RGS16 CCL21 GTF2A2 SLC9C1 MT1G LCOR TPK1 CIMIP1 CD99 ERP27 CCDC57 RNF115 ABCA3 LYN HHEX LLGL2 ZCCHC7 CLMB PTCD1 CYBA MMAB DDAH2 UQCRQ FHIP1A GPR171 RPA3 YWHAZ ATF7IP VPS26A BOLA1 TCEA3 ACACA CYLD NCOA3 TMSB4X LRP5 EIF1AY IL2RA RPL37A INPP4B CSF3 HMGN3 APOBEC3C CCL5 SNCG NR1D1 SPAG1 BCKDHB PLIN5 CYB5D1 EIF2S2 ISCU NR2F1 CCT4 ARAP2 CNOT2 MTMR6 TMEM63B HOXD3 PNPLA6 GPX4 RPL24 PLAAT4 NDUFA9 RGPD8 LDHA MAP2K1 BATF SNX24 HK2 PPP1CB FCRLA NPC2 ERN1 RGPD2 CIB1 RECK PLD3 ALDH2 ARHGDIB PLP2 PLPP5 ENAH ARL17B ZNF831 DUSP23 FGF7 NELFE PUS10 ECHS1 BAIAP2L1 TARS3 ATP5MC3 TJP1 EFEMP1 POLR2E RASEF PNKP JMJD1C PAWR ACP5 FXYD3 SYPL1 HVCN1 ECRG4 PTPRS CYCS ACER3 DHRS3 IRAK2 AP2M1 WFDC2 C1orf21 CDH1 FPR2 JUND ZFP36L1 RPL22 FCRL2 MT-CO1 PPIE LRPAP1 COX4I1 RGPD5 RGPD4 MYLIP ITPKC STK4 GSTA4 SCO2 CBLB SMIM8 ANKRD11 CCDC85B ZFP36L2 RNASE2 VEGFA MLPH UBASH3B TLR1 TOP6BL CMSS1 RPS26 SAMD4A MTHFD2L OSBPL8 MZT2B TRANK1 IL33R PTPN12 ATP1B3 GRAMD4 TNRC18 TGFBI EVA1C P2RX4 SEMA3C NUP153 RETREG3 SFMBT1 HSPA9 CLEC4E ADH1B PHF20 SLC27A4 PAX5 TUBA4B PABPC1 MGMT SEMA3A SLPI CAT CLDN3 TCEAL9 RHOA TXNDC11 UBTD1 CNOT6L ATP5MJ TC2N SMARCB1 UBE2J1 SEC61B NDUFB9 APBA2 MRC1 SLCO2B1 PEBP1 GALNT15 SLC41A2 GNAS VWA1 AMBRA1 CD22 VIM SH3KBP1 RAN MANF PTMS SERPINH1 ARHGAP24 DDR2 ANXA6 CD36 CYP51A1 RPL39 LPCAT1 ZBTB21 HNRNPF RREB1 RUNX1T1 NDUFA13 ABCA6 MTFR1 CELF2 DGCR6 MGST2 EML4 ABHD5 FUS FAM177A1 PID1 HSP90B1 HSPE1 STK17B ARID5B ATP6V0E1 CDK17 DHRSX RASGRP3 SRGAP2B SPON2 ERRFI1 TAF15 MYO9A DNAJB6 NASP MALSU1 IFITM3 DGKH NDUFA2 RNF130 TTLL8 SYAP1 PDE4C PIP5K1B PPP1R18 LAMTOR5 GAS7 DARS2 UBA52 EEIG1 SNRPG CTSC CREG1 BCAP31 GNB4 RBM8A CRYBG1 KLF6 MEGF9 APOL2 CD14 OPA3 TNRC6B ECHDC2 PPP1R16B GFPT1 RRAD QSOX1 FCMR KAT2B CHKA FBLN5 SEC61G GIMAP4 MT1A USP34 TJP2 RSPO3 PPL XBP1 SERF2 SCARA5 HSF5 C12orf75 SNRPD2 TMEM147 STX5 TNFAIP3 BCL11B LMAN2 CD70 ANXA4 PRICKLE1 RACK1 NMI ACTG1 RPS5 SLC43A2 NUP210L INTS12 FAU CXCR4 FYN DUSP4 NUCB1 RPL7A PHPT1 KLHL29 NSL1 SIK3 STING1 NDUFC2-KCTD14 HLA-DQB1 IL6ST C1orf162 EIF2S3 RFTN1 RAPGEF1 CAPS MAFF PSAP PRR5-ARHGAP8 PRR13 NRDE2 IGFBP4 KLHL6 STK17A MYO1F EIF2AK3 STAC LMO7 GCH1 BCAS2 HLA-A RPL27 RELB PTPRA DECR1 GPSM3 C2orf68 MUC16 TACC1 SMIM22 SLX1B CPD DPY19L2 NFE2L3 TVP23C-CDRT4 TEAD1 CD79B RPL6 MRPS21 C1RL PMF1-BGLAP HIVEP3 DGUOK FPR3 TRIO SDHA DPYSL2 PPIL6 NUCB2 SERPINF1 NEK7 MSLN ATP5PF PLXDC2 EZR WDR26 XRRA1 RIPK2 SQLE GIMAP7 XCL1 LYST DEPP1 MRPL24 G0S2 VCF2 SLBP MLLT10 ERH CD163L1 CD74 TENM3 CYTIP TXNDC17 FABP5 HLA-DOB CCL18 CDC25B HLA-DPB1 CIRBP PHACTR1 RPL34 HSPA5 CD320 EEF1A1 ARMCX3 RNF144B ANKDD1A HDAC8 ROMO1 LNPEP VAMP8 AHSA1 IFT57 ATP2B4 LRRC37A3 HIPK2 SFTPA2 RNF216 RAPGEF2 RPS4X FAM229B PSMB9 SSBP2 FLNB ASAH1 CCDC74B FGL2 MRPL41 SDR16C5 OR2B11 CAMK2D RPL22L1 PIBF1 EVI2B NARS1 GOLGA8A SAA1 BIRC3 ANGPTL1 IRF2 THEMIS2 EBP PELI1 CAPN2 SLC25A44 BHLHE40 PDCD6 CERS6 SEC61A1 ZFP36 SDS USP48 ABCG1 UCK2 KRT7 COMT SRSF7 THOC6 MAMLD1 PIR SLC4A7 USP47 SPAG6 NAA50 GLRX MEF2C AKAP7 WDR74 FBLN1 EIF4G3 CARD11 GPR137B MYH9 TCEAL4 MAGT1 NDUFB10 SMG5 TMEM14B FBXO34 LMTK1 OST4 KLF7 CDC42BPB ACKR5 PSMD8 ADIPOR2 DCDC2 GHITM ZYG11B IMPG1 PPARG ADAMTS2 CRB3 USP37 HNRNPC KRT19 TPCN1 DOK2 EIF1 ANK3 CRTAM PDCD4 SIPA1L1 TRAF1 ATP5F1E LAMC1 PARD6G TKT PPM1L MRPL18 DTD1 YWHAH AIP VCL EMB NUS1 STOM FMN1 LSAMP RPS20 NT5C2 PRSS3 ZNF385B RPL4 CCNH PER1 MBNL1 UBAC2 USP9X CCNG1 MT1E CCDC69 OSER1 IFNG RNF5 STX3 GNAL OAZ1 MGAT5 CAPZB INPP5D SND1 ATP6V1G1 PPP1R12B SQSTM1 GABARAP ASXL1 H2BC5 TAB2 PRTG PEX14 NABP1 RIPOR3 FKBP10 ABHD2 RPS15 ZFYVE28 PARP8 CHI3L2 ATOSA MCTP1 SPI1 NAMPT RPL23 CX3CL1 HIPK1 RNF213 SOCS2 KRTCAP2 RALGPS1 CNR2 BOLA2B NSMAF ANKRD44 PPFIBP2 IKZF1 USP22 ECPAS PAPOLG FLT1 PBX4 SSH2 DBI PRDX6 TEX14 PCMTD1 NFATC2 CSTPP1 LRRK2 TMEM97 DAPK1 HIKESHI APOBEC3G SRGAP2C GRK5 AK1 TMEM135 LTB WASHC3 EHBP1 VSIG4 CYP1B1 CMTM7 CHST11 PITPNC1 FKBP5 ANAPC16 PTEN RPS7 SF3B5 PPP6R3 FIS1 ST3GAL6 EIF3C COX6B1 DHFR SHOC1 CYRIA BAX REL ATF3 BOLA2 RPLP2 TAMALIN INPP5A SARAF DDX3Y CDKN1A CENPX IL2RG COMMD8 FNTA ATAD3B ARL2 TMEM87A NOCT RBM47 ABCC3 BTBD9
